Source: Rummagene, which extracts columns of genes from supplementary tables. Genes are given as human symbols even where the study used another organism, and not in the table's order.

Genes (56): UTP23, LRP1, NIP7, UTP20, RRS1, ECM1, POP7, PES1, NOP9, TRMT5, GAR1, MRTO4, UTP4, NOP2, IMP4, TARBP1, NOP58, TBL3, RPLP1, POLR1A, DUS1L, EXOSC5, DUS2, NHP2, BMS1, RRP8, TSEN2, EXOSC3, RPF1, DUS3L, POLR1F, TSR2, PUS3, DUSP12, RCL1, NOP53, PUM3, NMD3, REXO4, PUS7, RPF2, RRP36, SLX9, RPL7, SURF6, UTP3, KCNH2, EXOSC10, POP4, PAK1IP1, RPH3AL, URB1, NAF1, FAF1, RBM28, NOP16
Column: sph006172431st3.docx-0-Gene

Paper: PMC5729221
